Paper: PMC5601294
Source: Rummagene, which extracts columns of genes from supplementary tables. Genes are given as human symbols even where the study used another organism, and not in the table's order.

Column: DVDY-246-682-s001.xlsx-Filtered_RA_ant_vs_WT_ant-Symbol
Caption: Supporting Information  Click here for additional data file
Genes (863): PNRC1, ATAD2B, ATP8A1, MKX, FARSA, IQCE, GAS1, TULP3, MED19, EFNA2, KCTD5, LPAR1, XRCC5, NPY, GORAB, TBX18, PRICKLE2, PTP4A3, CDK6, MRPS14, EDIL3, BCOR, WASF3, COL6A1, MYC, GATAD2A, METAP1, PTK7, KAT6A, NR1D2, PTGS2, TMEM132C, GAPVD1, TARP, ETV6, IDE, TIMM23, NAA50, TNS3, PRRX2, FZD1, DACT1, DHRS3, GNPTG, MAD1L1, SRI, EIF4B, NET1, RUNX1T1, COMMD6, CDC27, PCDH17, UBXN7, SHQ1, NEK6, GSTA3, CTDP1, NDC80, RBM22, LIFR, ZDHHC17, RPTOR, HNRNPA2B1, PAX7, ELN, MAP3K4, CPT1A, ELL, HNRNPA0, DOCK1, KDM4B, SCAF4, PCID2, CTNNBIP1, TM9SF4, TMEM11, TBC1D2B, PORCN, HOXB1, HOXD12, IARS1, AP1B1, PPP2R5C, CDCA3, TCF7L1, AEBP2, NUDCD1, CBX8, CPSF6, TCF7L2, COL4A5, SPEN, SNX30, ARID4B, WTIP, SLC30A4, ANAPC2, NUP62, PALS1, USP10, NCOR1, ARHGAP12, ZDHHC9, NR2C2, PUM1, HNRNPA3, ERCC6, FABP7, RSPO3, DLX6, WDR33, CUL3, COPS7B, FGFR2, OSBPL11, STK17A, ATRN, WBP11, LLPH, UBAP2, MBD4, SEC31A, ELOVL5, UROD, FAT1, PRPF19, ARHGAP5, EFTUD2, EXOC8, NDUFS2, SHROOM2, DDX51, PAPOLA, MSL1, GRB2, RETREG3, UXS1, NBL1, CMTM3, BTBD1, PXYLP1, DCAF6, ANXA6, SOX4, KLC1, ULK2, MPRIP, YTHDF2, FBN2, RAB30, LCORL, MBNL2, PRSS23, EPHA7, RBFOX1, BCL11A, MED31, FOXN2, DPH7, PDGFRA, TRIB2, RANBP10, ARHGAP17, TRAF6, DLX5, IFNAR2, HMBOX1, TMX3, CREB3L2, B4GALT6, TUBB3, ENC1, TMEM123, SUPT5H, ZBTB10, DCTN2, MTA1, NDUFV1, PHLDA2, PRKACB, PRPS1, ZBTB33, YAP1, SLC39A10, NARF, BRWD1, SAP30L, SF3A1, FNBP1, FAM171B, USP34, HERC4, BEND7, LMO4, STK25, HSF1, IFT122, MIA3, ATRX, RAC1, DIO2, ZMYM4, KLF11, SNAI1, TANC1, CHRM4, POC1B, SOX11, MDM2, MANEA, TAF2, CCNG2, MYEF2, PDIA6, FZD4, NKD1, TMEM186, ERGIC1, ASXL1, RBM14, DFFA, MYL6, DAB2, VIRMA, CDC14B, SENP1, OBI1, IFT56, MARCKS, BANP, ETS1, ZNF503, MYCN, MTPN, NACA, PRKD3, HOXD13, DBN1, COL14A1, ZFR, RGMA, PPP6R3, NID2, NSD3, TGIF1, PFKL, RAB3GAP2, CCDC50, LTBP1, LIG1, CHD6, PPP1R8, PWWP2A, NFYC, KBTBD11, ZNF512, RAE1, PRDM11, HGF, IRF2BP2, TWF1, PFN2, TSN, TAB2, CCNC, RAI2, EXOSC2, ZC3H11A, MAP2K2, TRIAP1, AMDHD2, ERG, DSCC1, NAA16, CNOT6, TAF15, RAB21, ZBTB16, CXCR4, MKRN1, MED13L, KANSL2, DAB1, BUD13, ERCC6L, LPP, UTP4, LUC7L2, AQP1, PIGA, PDHB, ZFAND5, PDE1A, LRRC17, PROX1, RNF114, BEAN1, PKP4, FGF10, RIMKLB, GPM6A, DIDO1, GNPTAB, NUP88, DPY19L1, DNAJC16, ANKRD28, DIAPH3, DDB1, BOC, RASL11B, FAM171A1, RC3H1, GAB1, DAPK1, ALLC, PDK1, CTDSPL2, CTTN, ELMOD2, MBNL1, BPNT2, ZNF518B, LMCD1, LCLAT1, AGO4, SEMA6D, WDR12, ARHGAP19, DLGAP4, ACSL4, BRPF1, NAA30, TMEM167A, CGAS, YWHAE, PLCD1, PHF21A, SMNDC1, ABCB7, PES1, TUBB, PLK2, SUDS3, TOMM34, WAPL, PGM5, USPL1, DNAJB12, ZMYND11, DIO3, BBOX1, CCNI, ANP32E, HERC1, PITPNM3, PDE3A, ASPH, KDM6A, MAGI1, AHCYL1, LARP1B, ARMC1, GDI2, PDGFD, HDAC11, GFRA1, HOXD11, MAP9, NIN, EGR1, PPP2CB, RNF166, SOX8, PITPNC1, BMP7, RIOX2, ARPC1B, MLEC, LIN7B, FAM168A, RPRD1A, WDSUB1, PTPRF, ASAP1, SLC16A14, HERPUD1, STT3A, ZMYM2, DIS3L2, HOXC9, SMAD9, VPS16, G2E3, CRKL, NOP56, MLH1, MGAT4A, TNRC6A, PYGL, CAD, HSP90AA1, LHX9, SIRT5, YAF2, MRRF, DGCR8, ASPSCR1, CSNK1D, CCND2, RBFOX2, TTF2, FBXL14, FRMD3, TUB, DNAJC12, TJP1, ATP2B1, RICTOR, MYOF, AAGAB, ALDH1A3, FBXO11, KIAA2013, NDNF, RPRD1B, MAPK1, ROBO1, BCL9, CAMK2D, ID3, PBX4, ACVR2B, LNX2, ARHGEF3, BOD1L1, MAGI2, DCBLD2, FILIP1L, WNT11, AMBRA1, ATXN3, ADAMTS19, GRAMD1B, MCM9, ACTC1, DACH2, DOCK7, SKI, TTYH3, IRAK1BP1, ZBTB18, TMOD3, TTL, VPS13B, CSK, SEC61A1, PIBF1, FHL2, LSM14A, BICD2, MOCS2, ZFAND3, F3, TBC1D23, ANKHD1, LDLR, TMEM209, TNPO1, RHOU, KAT5, MAP3K2, PTGFRN, TNRC6B, TRANK1, SMO, CHD9, RNPS1, WAC, NNT, ARFGAP1, CCL20, FIGN, UVRAG, ABR, UBQLN4, FAM91A1, ANGPT2, FGF18, NUP160, CEP76, KLHL15, DRG1, DNAJC9, MLLT3, GNB4, TARS3, PXDN, CFI, ZMIZ1, SNX13, TMEM164, CDON, SARNP, CRTC1, TOMM70, NENF, PIK3C2A, CCT4, HMG20B, SOWAHC, SMAD5, VPS4A, MSX2, KIF7, TMEM200A, HEXIM1, LAMP2, VAT1, RCSD1, CRISPLD2, SECISBP2L, ZNF148, DCP2, MRPS2, CHRNA5, AAAS, SNX4, AKAP1, TBC1D22A, BUB1, TCF3, IDH2, SUCLA2, OPRM1, GLCCI1, FEM1C, SPATS2, SSBP3, SACK1D, EIF5A2, HAUS3, DCAF12, ATXN7L1, DDX6, SLMAP, EPB41, THUMPD1, HS6ST2, G3BP1, AP1AR, FOXP1, FAM217B, SLC31A1, RALGAPA1, RXRA, FLRT2, ADAM10, GNAL, CADM1, FBXO34, CPSF2, SKIL, EXOC5, ATP5F1B, HTRA3, PIP5K1C, MOB2, PLA2G4A, PLXNB2, PITPNB, TAF3, COQ8A, SLC6A6, LONRF2, DENND1A, TOMM20, RTN4, NUMB, RBMS1, RIMBP2, AKAP9, MTMR8, NCAPD2, NR6A1, EVI5, WDR74, COX8A, F10, RNF7, TUBGCP3, ZNF143, EEA1, ATP11B, ST13, EXOC4, MRPL17, CPAMD8, COA8, CYP26A1, SPPL3, HNRNPAB, PATZ1, ZYX, CACTIN, PLCG1, ARID1B, PDS5A, COL2A1, AKT1, IGBP1, COL3A1, RASGRP3, MCUR1, IGF2BP2, SOCS2, TAF1D, ST8SIA1, POSTN, CDKL2, PIGS, NUDT4, KBTBD8, ROBO2, KCNJ5, LEF1, UBR4, SLC7A3, DKK1, ZNF236, USP4, FUBP3, FSTL1, TAF5L, RBM12B, NRBP1, TWNK, PHF12, WIPF1, FGFR3, MAST4, PDCD4, IFT80, PSMD13, ACACA, PDE5A, PMEPA1, RHEB, RB1CC1, RHOG, EIF4EBP2, RNF10, DDX54, PTPN9, ZNF280D, ARSJ, FGD3, PDIA3, RPAP1, PHLDB1, IGDCC3, ACOT9, ZZZ3, RIN2, DISP1, ID1, ASXL3, PA2G4, GARRE1, FECH, LAMC1, TNRC6C, AGAP1, USP7, ID2, VPS26B, ZBTB34, SEC14L1, PRCC, KIF16B, TFPI, PDLIM4, BRD1, CHODL, MNT, MSRB3, RPS14, SLF1, SLC38A1, SUGT1, NGFR, PITHD1, ETV5, CAMTA1, LYSMD3, SPTBN1, ZNF451, PTBP2, KDM4A, FIP1L1, GOPC, MLF2, BTF3, SNRNP200, VTI1A, STAM, FZD2, RSBN1, SKIC3, TMTC3, BRD8, SRPK1, GCAT, NHERF1, MTHFD2, TFPI2, ORAI1, HAS2, SPRED2, BMP4, TCEANC2, MAP1LC3C, HMGN5, MAP2K4, OGT, PRR14L, CAPZA1, TNIK, FBXO33, TIMM50, CYP27C1, MSX1, GPBP1L1, ITPR2, NPTN, PTN, EVL, TTK, FBLIM1, LHX2, RPL35A, PACS2, OSCP1, MFN1, COL6A2, BRI3BP, CCR2, ARID1A, LSM4, TRPS1, NIPA1, MEIS2, PRDM15, SDC3, LDLRAP1, SPOP, TUT4, TXNDC9, NLGN4X, CCDC117, CCNH, SSB, UBA5, MGAT5, EGFL6, NUDCD3, PCSK5, ERBIN, MIGA1, CHERP, OGDH, SF3B4, TERF1, AP1G1, SNX10, SALL4, DEDD, TBX5, POLD3, SEMA5B, KIF26B, ABCA3, HSF2, DCPS, GABPA, GSPT1, PLA2G15, CAVIN2, ATF2, MYO9B, TBL1XR1, MBLAC2, DDA1, BPTF, EXOSC10, CLK2, GLUL, NCOA7, TUBA1C, MTMR10, PTPN1, DHX15, NOTCH2, DNAJB9, DNAJA4, UBE2A, GNMT, CDKN1B, THAP7, RELL1, CASC3, AR, DNAJC7, GOLGA4, RAB27A, PPRC1, FAM168B, SIN3A, CREB1, CDK13, TMEM231, AGGF1, PLPP3, MCF2L, NDUFS1, CEP43, CREBRF, IPO8, YY1, VCPIP1, CBFA2T3, WDR24, TBC1D9, BMP5, LYRM4, SENP5, IFT88, COX10, CDK12, VEZT, USP32, PTP4A1, GNAI2, TRIL, CABIN1, SLC22A23, AMY2A, MACF1, DUSP4, SUZ12, KCTD20, KLF12, VASH1, RSRC2, MYL10, MYLK, HGS, PTPRK, OXSR1, CAMKK2, CRK, CHD7, EBF1

Column: DVDY-246-682-s001.xlsx-Filtered_Talpid_ant_vs_WT_ant-Symbol
Caption: Supporting Information  Click here for additional data file
Genes (433): RAI2, MYO9B, GABPA, HS6ST2, TTC3, GSK3B, PEX2, PSMD13, USPL1, LRRC3B, NEIL3, SAP30L, ZFHX4, PSIP1, HS1BP3, BMP2, KLHL15, CKAP5, EXOC8, ARK2C, DLX6, HMGA2, PSMB7, MPP1, PLA2G12A, PLSCR1, PRPF19, KMT2E, CMTM4, NT5E, ZC3H11A, SERPINH1, SETDB2, CHD2, AGGF1, RASGRF2, FBXO39, NDC80, MAP2K2, ADAMTS17, PORCN, DIAPH3, MARCKS, SPICE1, SEMA6D, RB1CC1, GNA12, SAMD11, NCAPG2, RBM24, ETNK1, PIK3C2A, EFNB1, ELMO1, PRRX1, DACH1, CPSF6, KMT2C, MITF, RTBDN, CENPE, SLMAP, SLC17A5, FZD2, BRD1, CAST, INO80, IQCE, REXO1, CARMIL1, BBOX1, SIRT5, TMEM200A, PHACTR1, TBC1D8B, EPRS1, KIF21A, HOXD13, PHLDB1, TPK1, HOXD12, FAT4, TULP4, KIAA0586, RHOQ, TMCC3, ARFGAP1, COL4A5, COL1A1, FGF18, TUT7, PPP6R3, GRIA2, RALGAPA1, COLGALT2, ECPAS, NRIP1, CERS6, TCF3, RAB4A, RWDD3, STRN, MARS2, VRK1, TOX3, MANEA, MLH1, SLC44A1, MOCS2, RPRD1A, PLCB1, BRD10, SLC30A4, CCNK, CAD, APOD, SFRP1, LLPH, BOD1L1, GPR146, TCP11L2, NOP56, DIAPH1, SALL1, CHRNA5, RASSF9, SPATS2, ZNF503, ZDHHC17, GSC, YTHDC2, FAM217B, PHTF2, SUPT5H, RAB22A, TBX5, ARHGAP32, GOLIM4, CDC73, MCM9, RIDA, CPNE3, ZBTB10, PRRC2C, TAF1D, MTMR2, PHLDA2, PALLD, ACBD7, SEMA5A, FBP1, GAK, ARHGAP42, ARL13B, HOXD11, DISC1, HS6ST1, SPRED1, FGFR3, GOPC, MND1, ARID4A, RPS6KA5, RPUSD4, TNRC6B, NBEA, FBLN2, RERG, ASPH, SOCS2, SHROOM2, NCOA5, TRMT6, LMBR1, BEND4, SMCHD1, BRWD1, DSE, DISP1, ZCCHC24, ESRRG, USP25, MKRN1, LMO1, RPL9, NEDD4, OPA1, NPHP3, NFYA, PARP4, OLFML2B, CDC14B, CPXM2, ENOX1, FNDC3B, ADAM10, DGKQ, RPGRIP1L, WASF3, KIF14, DEPDC5, CNTRL, AKAP17A, CEP170, RAPGEF2, ARID5B, ROCK2, TNPO1, DPP10, PITPNC1, AHCTF1, PTGER4, CRKL, MAP7D3, COL14A1, CAVIN4, AGL, ARSJ, SIM2, EVC, ELOVL6, STK10, WDSUB1, FSD1L, MYC, IFT80, CCDC127, SPATA2L, RRAGD, STK4, BRCA1, FILIP1L, COL11A1, TPRN, SKI, FBXL20, SIPA1L2, ERC1, DOCK1, ID4, SLC49A4, CHD7, GNAL, RFX3, DYNC1H1, LNX2, MEF2D, BAG5, SDCCAG8, SLC4A1AP, NCOR1, PCSK2, ABHD5, AEBP2, FABP7, COL5A1, SMAD9, COL9A1, NUDT19, IL16, FBXO34, DSEL, PRRX2, ATXN7L1, ACHE, DNER, LARP4B, GHR, NTNG1, KAT5, PGM5, TGIF1, SPATS2L, ASPM, FZD7, CENPF, SLC31A1, SCAF11, HOXC9, WASL, BMP4, TLN1, TEAD3, NSRP1, PBX1, WIPF1, ATP13A3, LDB2, SMPD3, BBX, MSX2, TMEM135, KHDRBS2, FAP, PLCH1, CACNA1G, ERBIN, LHX9, PIGS, COL24A1, ZNF451, ANTXR1, LAMB4, CDC42BPA, DNAJC19, CPAMD8, KLHL29, SMURF2, KANK1, RPL21, CDON, CYP27C1, GAPVD1, WDR25, RBM25, CCDC88A, SUCLG2, SOX5, COL23A1, EXOC5, GDPD5, USP42, SECISBP2L, ASXL3, MARK1, NFIL3, PKP2, FREM1, RMI2, PNISR, PFKL, PLOD2, VEZT, FAM91A1, PLPP1, AFG3L2, ATP2B4, GREM1, STARD3NL, MDM2, DOC2B, DST, STAM, CYTL1, PIBF1, DHX29, ARVCF, ZNF148, TDO2, RXRA, MSX1, NUF2, SENP1, AKAP13, ATN1, CTNND2, G6PC2, SLC66A3, COL6A3, UBN2, TENM3, TRABD2B, UCHL1, LRRC72, BRD9, PARD3B, SLITRK4, RAB21, ARID4B, ALX4, KLHL36, NEFM, PIGG, DLX5, BPTF, CASP6, STK11, PATZ1, LPIN2, SRPK1, ATXN7, IRF2, ASTE1, DAAM2, ANO1, CCR2, SLU7, HSF1, GSTM2, ANXA6, HOXB3, ANXA8, XKR6, NDUFS3, YPEL1, EVI5, SLC25A30, CNN2, ZRANB1, SOX4, AKAP9, SYNM, CP, PALS1, ZNF236, FAM114A2, CRTC1, MECOM, FAM171A1, WDFY1, CTDP1, FGFR2, TAF4, EFNB2, RECK, QRICH1, MED27, FIGN, ROBO2, TANC1, MYT1L, PA2G4, GNPTAB, EBF3, KBTBD8, PYGL, CDK19, LSM4, OGN, MMP24, SEMA3C, TBC1D1, FBXW7

Column: DVDY-246-682-s001.xlsx-Filtered_WT_ant_vs_WT_post-Symbol
Caption: Supporting Information  Click here for additional data file
Genes (129): AMER2, RUNX2, DLX5, LMCD1, RBM25, ARID4B, ADAMTS17, AKAP13, FILIP1L, LMO7, LSAMP, CCDC88A, HOXD11, RASGRF2, TLE4, PGM5, ANTXR1, SALL3, SNX10, ZNF236, FAT1, DST, GRIN3A, LMO1, HS6ST1, SECISBP2L, DSEL, CPXM2, NPR3, KLHL5, DISP1, POSTN, DAAM2, VCAN, BMP4, BMP2, FAP, COL24A1, TFAP2C, NEFL, PBX3, PLSCR1, NDRG1, GSC, HOXD12, RASSF9, AKAP9, SYNE1, LHX9, PNISR, ANGPT1, FGFR2, EFNB2, ATRX, GAS1, NOX3, BDNF, OPRM1, CTDP1, NGFR, PITPNC1, PLCXD3, BRD1, RALGAPA1, SOX8, SOX5, VEGFD, CD38, ALX4, HEXB, LRRC3B, ENC1, KHDRBS2, CENPE, CHRDL1, PTCH1, NTS, TDO2, GCNT4, SIPA1L2, GRIK1, ROR1, OSR1, ZBTB16, NBL1, ANGPTL1, DNER, COL6A3, TFPI, UCHL1, CDC14B, WNT5A, CA10, ELMO1, NEFM, RERG, EFCC1, TLE1, GALNT9, NCOR1, UBN2, STOM, TCERG1L, HOXD13, SYT9, BBX, MSX2, TULP4, HAND2, FGF12, MME, ROBO2, ARHGAP18, MEOX2, TSKU, LAMA2, ZFHX4, CYP24A1, LIX1, FSTL4, GREB1, DENND1B, SNAI2, PRKCH, HGF, SALL1, ANGPT2, RFLNA, SOCS2

Column: DVDY-246-682-s002.xlsx-Cluster_1-Symbol
Caption: Supporting Information  Click here for additional data file
Genes (72): SPSB4, GEMIN8, SGO1, PAX3, ARF4, KPNA4, JMJD1C, HMGA2, DCAF4, TCF7L2, NOL10, DESI1, CHURC1, PDCD5, NSMCE3, JMJD8, MRPL15, ARPP19, UBE2D3, IP6K2, PLPBP, MADD, UBXN4, NUTF2, UBLCP1, SNRNP48, BIRC5, TRMT61A, ERP44, UQCRFS1, LIMA1, DDT, PIP5K1C, ACTR2, OCRL, SP3, CSDC2, DUT, CKAP5, DNAJA3, SYTL4, GNL3, OTUD3, EXOSC10, SRRD, SALL4, HMBS, FKBP7, ARHGAP32, GPX1, HEATR1, YEATS4, PSMG1, DCTN6, ZNHIT3, GOT2, MRPL57, RRP9, COMMD9, WDR43, ISCA2, YRDC, PDGFA, MTX2, TRIB2, CCDC86, PGRMC2, RPA2, METAP2, MYCN, FASN, NELFCD

Column: DVDY-246-682-s002.xlsx-Cluster_2-Symbol
Caption: Supporting Information  Click here for additional data file
Genes (127): BCL9, VAPA, CRTC1, LEMD3, STOML2, AAMP, ADAMTS6, OLA1, PGRMC1, PHB2, IL1RN, TLK1, ARID1B, FGF10, ELP2, GFOD2, SLC16A1, DNAJB6, DHFR, FTH1, FAM76B, TBP, PLCL2, SLC25A17, BLOC1S4, ASPM, MAP2K6, EIF2AK3, KPNA3, LSM14A, NDUFB6, WDR33, SHQ1, SEC11C, TTLL12, NUP205, EIF4E3, REXO2, PAXBP1, PDK1, SUMO3, DPM1, RAE1, SUCLG2, NXF1, NOL6, PCDH8, NMD3, FKBP1A, KPNA2, PGAM1, PLK1, EXOSC2, CA2, DNPEP, RNF20, OST4, CCM2, GRSF1, CHTF18, RACK1, DNA2, NSUN2, HSPA4L, DENND2B, HNRNPLL, LMNB1, NELFB, SDF2, ZRANB1, ALYREF, PRELID1, HSCB, WDR12, ZMYM4, SNX3, EXOSC3, DNAJA1, PTPN2, SNRNP40, KIF2C, BAP1, LUC7L2, OTUD3, ACBD3, METTL16, NDUFB8, RNPEP, MPC1, PPP2CA, PAPOLA, AKAP9, PREP, FARS2, PSMB4, MICAL3, PLPP3, UPRT, EIF3F, SNRNP27, NAA35, APOOL, APTX, NDUFA2, ZC3H14, GPBP1L1, ZDHHC7, ASH2L, HNRNPAB, IFT122, NSL1, RALB, WDR82, RGN, HECTD1, CDK2AP1, ATP2C1, PPAT, NUP54, ARF4, ANKRD12, PLAA, NDUFS8, XPR1, VPS13D, PHIP, STAG2

Column: DVDY-246-682-s002.xlsx-Cluster_3-Symbol
Caption: Supporting Information  Click here for additional data file
Genes (107): LUC7L2, DHX15, BOD1L1, CPSF2, BMP7, MBD4, TRAF6, RBM12B, SCAF4, PPP2R5C, RAC1, POC1B, CDK6, FAM168A, CNOT6, AGGF1, G3BP1, DFFA, SEC31A, ERGIC1, TBC1D9, SPPL3, TMEM97, ETV6, ADAMTS19, WDR33, PDLIM4, TMEM231, SARNP, CHD7, PDE5A, MLEC, EXOSC2, CAPZA1, MCUR1, IFT122, MAP3K4, BTF3, ELOVL5, SLC31A1, PRCC, ARHGAP5, NDUFS2, TMEM167A, MYEF2, RAB27A, PIP5K1C, DNAJC9, DUSP4, ARID1B, GARRE1, DCP2, AKT1, UROD, TTK, UBE2A, MRPS14, RNF114, RPS14, ZFR, WDR12, BUD13, EBF1, ZFAND3, CBX8, TOMM34, COA8, ARHGAP17, SUGT1, PAPOLA, PMEPA1, MAP2K4, CAMTA1, IFT56, COPS7B, ZFAND5, CRK, KLF11, RPRD1B, UBQLN4, MRPS2, CCNC, GLUL, NID2, VIRMA, ZNF148, ITPR2, PTK7, PDS5A, TMEM11, ARPC1B, KCNJ5, DSCC1, CEP43, CCT4, TRIL, DIDO1, PPP1R8, GSPT1, RIOX2, SHQ1, CCDC117, ABCB7, FRZB, ZZZ3, PBX4, BEAN1

Column: DVDY-246-682-s002.xlsx-Cluster_4-Symbol
Caption: Supporting Information  Click here for additional data file
Genes (29): COL2A1, TANC1, LMCD1, FAM217B, ARFGAP1, KLF12, FABP7, COL4A5, RAI2, PA2G4, HGF, FAM171A1, ASXL3, TCF7L2, MSX1, PYGL, WDSUB1, PLPP3, ADAM10, RALGAPA1, BMP4, SMAD9, CDC14B, MYC, PKP4, DLX6, ZBTB16, PAX7, SOX4

Column: DVDY-246-682-s002.xlsx-Cluster_5-Symbol
Caption: Supporting Information  Click here for additional data file
Genes (49): PNRC1, WBP11, SEMA5B, CDCA3, KDM4A, SDC3, FGD3, NCOR1, AHCYL1, FOXN2, SMO, SPATS2, ZFR, SSB, GNPTG, PTBP2, IGBP1, PIGA, AP1B1, AGAP1, SUPT5H, NENF, TRANK1, DIAPH3, HNRNPA3, PLK2, TCF3, TUBA1C, TCF7L1, CYP27C1, SF3A1, PITHD1, LAMC1, CDKN1B, MIGA1, ELL, SLC22A23, NCOA7, LARP1B, TOMM20, TNRC6C, PBX4, IRF2BP2, NAA30, COX8A, YTHDF2, PDCD4, LYSMD3, DACH2

Column: DVDY-246-682-s002.xlsx-Cluster_6-Symbol
Caption: Supporting Information  Click here for additional data file
Genes (28): LAPTM4B, FBRSL1, SHPK, ABLIM1, MGAT4A, MBNL1, ZNF568, TM4SF18, FKBP5, ABCC5, TNNT3, OXCT1, SLC7A4, PUS7, NDUFS1, ADORA3, RCSD1, LYRM4, XK, NEXN, SEC11A, CCN4, SRRM2, LRRC45, IFNAR2, PFN2, NPTX2, CLK1

Column: DVDY-246-682-s002.xlsx-Cluster_7-Symbol
Caption: Supporting Information  Click here for additional data file
Genes (75): USH1C, C1QA, TRMT13, CHRNA1, PGRMC1, LAPTM4B, ALOX5, TXNDC16, MMP24, LIMCH1, STMN1, INTS8, BMP3, RAB20, CDH5, TENT4B, PSMD13, ZNF106, MAP2K5, CCT6A, CTNNB1, AVPR2, CRISP2, LRRC59, FAM120A, MRTO4, PDHA1, CLSTN3, SLC31A1, TARDBP, CXCL14, PEX10, RAD18, PSIP1, MYL1, SWAP70, VPS8, BAP1, GPM6A, TTC39B, EDF1, TMED2, ANP32B, RNF34, COL4A3, CSMD3, MFF, NEK6, YIPF7, FUBP3, ITM2B, FAM13C, MMP27, SNU13, ACAP3, ADAMTS13, ACTG1, TIA1, CAP1, AQP7, LARP1B, DDX19B, TRAPPC3, GRID1, CNTRL, ACTN2, PPP3R1, ABCC6, CRB1, SKP1, CIRSR, TESK2, SEC63, NBEAL1, TUFT1

Column: DVDY-246-682-s002.xlsx-Cluster_8-Symbol
Caption: Supporting Information  Click here for additional data file
Genes (73): PPM1A, DNAJB14, COX5A, TPP2, SLF1, FAIM, NGLY1, PRRC1, SUCLA2, LACTB2, ZMIZ1, OSTF1, ARID2, SSBP3, BRD8, CHPT1, CDC42SE2, WBP11, ADNP, SNRK, VASH1, DTL, GALK1, ATP5F1D, B3GNT5, QPCTL, NSMCE1, ABCA3, FTH1, HNRNPA0, XRCC5, KDM2B, ZMYM4, OBI1, FIP1L1, PRICKLE1, WASHC3, FUBP1, WAPL, G2E3, TMEM186, PRKCI, DCAF1, SNRNP200, ANAPC7, TTL, LIMD1, NOL7, NOTCH2, IPO11, METTL9, PLK2, KIF7, AAAS, RASA1, PYCR3, HECTD1, ASMTL, GTF2I, TRIM24, CPSF6, DPY19L1, MCAT, HERPUD2, ATAD2B, EIF4EBP2, URI1, NSMAF, GTF2IRD1, TP53RK, MIPOL1, MDK, HMGCR

Column: DVDY-246-682-s002.xlsx-Cluster_9-Symbol
Caption: Supporting Information  Click here for additional data file
Genes (30): SPEN, HERC1, PCSK5, REL, PRDM15, TFPI, UBR2, RIMBP2, PITPNB, RTN4, DAPK2, PCSK2, ATP2B1, DAB2, ZBTB18, RUNX1T1, TNS3, PLCG1, EDIL3, LTBP1, TRIAP1, KITLG, BANP, MAST4, CAVIN2, DPY19L1, PUM1, NLGN4X, ELMOD2, HNRNPA2B1

Column: DVDY-246-682-s002.xlsx-Cluster_10-Symbol
Caption: Supporting Information  Click here for additional data file
Genes (17): LRRC17, USP4, DHRS3, NUDCD1, CCNI, GNAI2, GPM6A, HAS2, GFRA1, LPAR1, FUBP3, DIO2, PCSK5, CAMK2D, EGR1, BMP5, RASGRP3

Column: DVDY-246-682-s002.xlsx-Cluster_11-Symbol
Caption: Supporting Information  Click here for additional data file
Genes (33): TAF3, INPP5F, NR6A1, COL14A1, TBL1XR1, TTYH3, PXYLP1, RHOG, TNRC6B, EEA1, GPM6A, CHRNA5, BEND7, RPRD1A, EPHA7, FRMD3, CCNI, DDX6, MDM2, LIFR, USPL1, DLGAP4, KDM4B, BCL11A, VCPIP1, YWHAE, HTRA3, PDE1A, SEC14L1, MGAT5, SENP5, BPTF, TNPO1

Column: DVDY-246-682-s002.xlsx-Cluster_12-Symbol
Caption: Supporting Information  Click here for additional data file
Genes (31): PTPRF, ERCC6, IGDCC3, TMEM132C, HAUS3, ST13, CLK2, FAM168A, TXNDC9, ATP11B, UBR4, CDK13, MTPN, DNAJA4, LHX2, SALL4, BCL9, RBFOX2, CAD, PDE5A, LEF1, DDB1, CREBRF, DIO3, VPS26B, ID2, CHD6, SNAI1, SPTBN1, DCPS, PDIA3

Column: DVDY-246-682-s002.xlsx-Cluster_13-Symbol
Caption: Supporting Information  Click here for additional data file
Genes (35): EIF4G3, MDN1, CPNE4, MED13L, ACVR2B, MTMR10, COL1A2, AMY2A, MIS18A, ZBTB38, PLCB4, SKIC3, CARS1, NR1D2, TWSG1, POPDC1, MEIS2, PCDH17, CEP290, CHD4, TGFB2, ITFG1, PPP2R2D, ERG, PLA2R1, LPP, TES, NAA25, AGO4, RB1CC1, HMGN5, HDAC4, HMBOX1, CRISPLD2, WNT11

Column: DVDY-246-682-s002.xlsx-Cluster_14-Symbol
Caption: Supporting Information  Click here for additional data file
Genes (21): WAPL, COP1, MXI1, DIS3, SMPD2, FAM53A, GMDS, HERC4, TNS3, PANK1, MIB1, TKFC, BDP1, OSTM1, MPP7, VTI1A, SSBP2, ARG2, ZDHHC9, CHD9, ZNF319

Column: DVDY-246-682-s002.xlsx-Cluster_15-Symbol
Caption: Supporting Information  Click here for additional data file
Genes (13): STK4, MPP1, FGF18, APOD, PHLDA2, SERPINH1, RSPO3, PRPF19, U2AF1, MAP7D3, ANXA6, SLC4A1AP, LLPH

Column: DVDY-246-682-s002.xlsx-Cluster_16-Symbol
Caption: Supporting Information  Click here for additional data file
Genes (17): MAP2K2, TGIF1, KLHL15, ZBTB34, TRPS1, MOCS2, CPSF6, TCF3, RHEB, DCAF6, EXOC8, KBTBD8, NOP56, CCR2, PATZ1, RAB21, EXOC5

Column: DVDY-246-682-s002.xlsx-Cluster_17-Symbol
Caption: Supporting Information  Click here for additional data file
Genes (6): NEFM, ZNF236, ADAMTS17, FILIP1L, LRRC3B, ANTXR1

Column: DVDY-246-682-s002.xlsx-Cluster_18-Symbol
Caption: Supporting Information  Click here for additional data file
Genes (17): TMEM200A, PRRX2, BBOX1, ZRANB1, EFNB1, NUF2, WASF3, DEPDC5, FGFR3, CACNA1G, TAF1D, KLHL36, RAB22A, ATN1, COL1A1, COL6A3, GHR

Column: DVDY-246-682-s002.xlsx-Cluster_19-Symbol
Caption: Supporting Information  Click here for additional data file
Genes (23): DACH1, EPRS1, SAMD11, QPCT, CDC42EP4, IGFBP4, MERTK, FBXO39, PKP4, CARMIL1, PLCH1, RAB4A, G6PC2, ID4, ACHE, REXO1, LPIN2, TUT7, ATP2B4, LIMD1, RFX3, RNF38, TLN1

Column: DVDY-246-682-s002.xlsx-Cluster_20-Symbol
Caption: Supporting Information  Click here for additional data file
Genes (15): CRTC1, MARCKS, SENP1, RXRA, MSX2, KAT5, NCOR1, DLX5, TAF1D, PRKD3, SLC6A6, GOPC, CTDP1, ZBTB10, EVI5

Column: DVDY-246-682-s002.xlsx-Cluster_21-Symbol
Caption: Supporting Information  Click here for additional data file
Genes (8): HTRA3, RHOG, PPP6R3, HMGN5, SRI, USP10, SPOP, ACTC1

Column: DVDY-246-682-s002.xlsx-Cluster_22-Symbol
Caption: Supporting Information  Click here for additional data file
Genes (13): KIAA0586, NDUFS3, KIAA0232, OGN, RHOQ, PRRX1, RERG, SLITRK4, COL5A1, TTC3, GSK3B, NTNG1, ROBO2

Column: DVDY-246-682-s002.xlsx-Cluster_23-Symbol
Caption: Supporting Information  Click here for additional data file
Genes (8): BOC, COL24A1, SSPN, NCAM1, DENND1B, RUNX2, MEOX2, ANGPTL1

Column: DVDY-246-682-s002.xlsx-Cluster_24-Symbol
Caption: Supporting Information  Click here for additional data file
Genes (12): DPM2, PRKD1, MRPL20, MED27, ANXA8, BFSP2, PIK3R5, PSMA7, QDPR, EIF3I, SMOC1, PDHA1

Column: DVDY-246-682-s002.xlsx-Cluster_25-Symbol
Caption: Supporting Information  Click here for additional data file
Genes (22): PTCH1, CDK6, TCERG1L, BMP2, SYT9, CYP24A1, PLCXD3, ENC1, TLE4, SALL1, LMO7, GALNT9, ANGPT1, VEGFD, HAND2, OPRM1, LMO1, GRIN3A, NOX3, CYRIA, ELMO1, UCHL1

Column: DVDY-246-682-s002.xlsx-Cluster_27-Symbol
Caption: Supporting Information  Click here for additional data file
Genes (21): PLSCR1, UBN2, HS6ST1, SLC6A11, PGM5, GSC, MECOM, EFNB2, DSEL, SOX8, RASSF9, SOX5, TDO2, AKAP13, CDON, DISP1, TMCC3, KHDRBS2, PBX3, CDC14B, KMT2E

Column: DVDY-246-682-s002.xlsx-Cluster_29-Symbol
Caption: Supporting Information  Click here for additional data file
Genes (29): GFM2, STRN, MPDZ, CTDSPL, TLE5, ATXN7, TALDO1, NCAPH2, GABPA, PTGR2, SEMA5A, MLLT1, STAU1, MEF2D, ARHGEF12, METTL27, MPPED1, NRIP1, NNT, CUEDC1, FKBP9, SREK1, EBF3, HDHD2, PDCD4, IRS4, STAG2, NWD2, DNM1
